Gene lists read by software from the paper's tables and supplementary files (Rummagene). Names were converted to human gene symbols, whatever the organism studied; row order is not kept.

Genes (5): ERF, ZNF346, ASL, MYB, GTF3A
Column: erv220.pdf-3-TF_motif

Paper: PMC4507762
